Source: Rummagene, which extracts columns of genes from supplementary tables. Genes are given as human symbols even where the study used another organism, and not in the table's order.

Genes (17): CCT8, TNRC6A, CNOT8, CNOT1, LSM14B, UPF1, FASN, AGO2, ASCC3, TNRC6B, UBAP2L, TMEM263, DICER1, FLNA, XRN1, DDX6, EIF4G2
Column: 42003_2022_3604_MOESM5_ESM.xlsx-TurboID-Ago2_all_hits-name; 42003_2022_3604_MOESM4_ESM.xlsx-Ago2_hits_from_3_enzymes-Unnamed_4
Caption: As a comparison, stable cell lines for TurboID-Ago**2**  Supplementary Data 2

Genes (305): TUBA4A, VPS35L, ITGB1, ARHGAP1, SLC16A3, VDAC1, RALGAPA1, ALDH18A1, UQCRC1, RALGAPB, RANBP2, RPS9, CCT7, AHCY, PFN1, CCT4, CNOT12, CPS1, PCMT1, DNAJC13, KRT2, FAM120A, SFPQ, CARMIL3, TXN, DBF4, TECR, RPS11, RPL10, RPL13A, PUF60, RHEB, DICER1, MRC2, INF2, H1-2, ZNF423, LNPEP, IFI16, RPL28, PRRC2C, RPAP3, SEC22B, ACOT7, MARCKS, SH3BP5L, FLG2, ANXA1, SLC38A1, RPL18, ADAMTS17, RPL23, MCAM, EEF2, SYTL4, EDC3, EDC4, CAV1, IGF2R, RPL5, RCC1, FKBP1B, CNGB3, CCT8, RAI14, NPM1, MAP4, PRKDC, RABEP1, RABL6, PATL1, SRPRA, UPF1, SDHA, EMD, MYOF, ASCC3, HELLS, KIF2C, RPS28, ABCD3, GPRC5A, MB21D2, DHX15, LARP1, CCIN, ATP7A, EIF3F, RPL18A, RPS23, MYO19, RELCH, ITGB5, RAN, MYO1C, RPS14, ARFGEF1, PRDX1, RPS13, BRD2, RNF121, VDAC2, SLC4A7, KRT5, GALNT2, TMPO, ETF1, HSPD1, ARFGEF2, KRT14, EEF1G, YTHDC2, TOB2, RPS8, CLEC16A, LYPLA2, LMNA, SH3BP4, KRT36, TFRC, CAPZA3, TET3, VDAC3, HSP90AB1, PIGU, TRAPPC9, PRRC2A, LAMTOR1, ZC3HAV1, TIMM50, AP3B1, LBR, ACACB, SCARB1, ARFIP2, MYPN, EGFR, G6PD, CDKAL1, SEMA4C, ZFYVE16, PHB2, PCCA, XRN1, ILF3, SPATA2, SEC23IP, IMPDH2, RPL11, AKAP1, RPS3, PPP1R15B, TMSB4X, AHNAK, GPATCH4, CELF1, DDX1, PODXL, SLC25A3, TNK1, LSM14B, CAMSAP2, KRT1, SLC3A2, MYO1E, TMF1, SCAMP1, MET, RAB3IL1, CEMIP2, LRPPRC, RBM14, FXR1, NES, NUCLEOLIN, CLINT1, CAMLG, GOLGA5, TNRC6C, MRE11, RPS4X, BRCA2, HNRNPH1, STIM1, MIGA1, CNN2, VPS8, ACSF3, RACK1, GPRIN1, KRT9, RPS6, MBOAT7, SLC16A1, CCT3, RPL13, RPL10A, TAGLN2, RAB11FIP1, UBAP2, ECE1, KRT31, NONO, MYH9, LRP8, NUP155, LMO7, TMEM263, JUP, SLC39A14, LGR4, FASN, FAU, RPL22, EEF1D, ARFIP1, KRT18, RPL27, SHTN1, TNRC6B, GOPC, SLC1A5, RPS24, RAB11FIP2, EPB41L2, RPL9, PIBF1, UQCRC2, SLC25A5, ANKS4B, EEF1A2, PTBP1, UBAP2L, MTHFD1, SCYL2, MUC13, LSM14A, FHIP1A, EIF4B, SNF8, NDC1, PC, SYAP1, STBD1, KRT8, RPS3A, LSG1, SLC2A1, STEAP3, COX10, SF3B1, CD44, KRT10, MUSK, SND1, DDX60L, AP3D1, DENND4C, CCT6A, ANKLE2, DHX9, TUFM, GOLGA4, BASP1, BLTP3A, PCNT, LRBA, RABGAP1, RPL6, SNRPD2, PTPN1, TCP1, APBB2, CAPZB, OBSCN, KRT16, DDX6, HDLBP, MTDH, TNRC6A, AFTPH, AHNAK2, TRAP1, CNOT1, AK2, NUFIP2, CAPRIN1, SNX1, SLCO4A1, RPL21, PTPRJ, MYO6, SNX3, DSG2, SCRIB, KIF15, ANO6, GSPT1, ROBO1, RPS7, CNOT8, LIMA1, DEPDC7, MAVS, SUPT20HL2
Column: 42003_2022_3604_MOESM5_ESM.xlsx-10minTurbo_0min_full_dataset-Gene_names
Caption: As a comparison, stable cell lines for TurboID-Ago**2**  Supplementary Data 2

Genes (372): TNRC6C, GALNT2, SRPRA, MYO19, LARP1, JUP, PRRC2A, CSDE1, TMPO, EIF4A1, LGR4, RELCH, MUC13, NUFIP2, RPL18A, NIBAN2, RPL18, RPL13, TNRC6B, ALDH18A1, HSPA5, BOLA2, STEAP3, PUF60, TNK1, GPRC5A, MCCC1, H1-4, UBAP2L, DSG2, IMPDH2, RHEB, KIF15, ASCC3, SH3BP5L, LYPLA2, TUBA4A, SNRPD2, RPS14, RPL26, ERBIN, NUP155, MYO1E, MYO1C, BLTP3A, TUBB, PTBP1, LNPEP, TRAP1, XRN1, LSM14B, DCP1A, TNRC6A, HLA-A, CFL1, BASP1, DEPDC7, EDC3, DENND5B, ARFGEF2, RAB11FIP1, AFTPH, RAB11FIP2, VDAC1, RPS24, SLC3A2, G6PD, BLTP3B, GPATCH4, LIMA1, ILF3, MET, MYPN, DDX6, PRDX1, ECE1, CCT2, LRP8, LRBA, RPL28, ANO6, EIF3F, CCT8, CTNND1, EIF4G2, UPF1, EDC4, RPL24, GIGYF1, GSPT1, BRCA2, PIBF1, MRE11, SLC25A3, SLC25A5, LBR, LMNA, GOPC, HNRNPU, CNOT8, CNGB3, RPS15A, MYO6, RPL27A, ABCD3, TECR, CISD1, CTTN, YBX3, ATP5F1A, RPS6, DHX15, CD44, NDC1, HSPA1A, HSP90AB1, EMD, SCAMP1, SEMA4C, PRRC2C, CCT4, EIF2S3, CELF1, PRKDC, RAI14, RPL23, YTHDC2, HNRNPA2B1, EIF3C, EEF1D, FERMT2, INF2, TUBB4B, RPS3A, UBB, HNRNPDL, RPS4X, RANBP2, HELLS, MCAM, SH3BP4, ROBO1, H2AC12, STIM1, TMF1, CLEC16A, PPP6R3, EGFR, CLINT1, CPS1, PATL1, RPL13A, ALDOA, HSPA8, AP3D1, ANKLE2, ETF1, CDK3, RAB6B, RPL21, RPS11, PPIA, GAPDH, PGK1, EEF1A2, SNF8, VAMP2, RPS3, H2BC11, DENND4C, VPS35L, SLCO4A1, UBAP2, LRPPRC, ARHGAP1, HSPA9, SLC2A1, ACACA, EZR, HSPE1, MAP4, CAMLG, GOLGA5, CCT6A, GIGYF2, AHNAK, PTPRJ, SPATA2, AGO2, EIF4B, HNRNPH1, DNAJC13, SCRIB, RPL7A, FHIP1A, SFPQ, SYAP1, ANXA1, CAV1, HSPB1, MYH9, NES, STX5, RPS8, MB21D2, GPRIN1, FAM120A, TXN, PHB1, DHX9, TIMM50, ACTA2, TCP1, H1-2, MTHFD1, RPLP0, EEF1G, TOB2, ARFGEF1, RPL7, CAPZB, RPS28, RALGAPA1, RPS27, H3-3B, PKM, ATP7A, ATP5F1B, AK2, RALGAPB, LAMTOR1, MTDH, PCMT1, CCT7, ENO1, EHD1, HNRNPA1, DDX3X, CCIN, RPS13, ITGB5, APBB2, SLC16A1, RPL10, H4C8, LSG1, FAU, SYNCRIP, SCYL2, RNF121, CAPRIN1, PODXL, SCARB1, NPM1, ITGB1, RPAP3, ZC3HAV1, RPL11, ACACB, ANXA2, TRAPPC12, TMEM219, RPL9, AKAP1, ARFIP2, KRT18, AHNAK2, FASN, AGFG1, ACTB, GOLGA4, IGF2R, SLC4A7, RPL6, CCT5, PHB2, LSM14A, HDLBP, EPB41L2, ZFYVE16, AHCY, CEMIP2, CNOT12, OSBPL11, TFRC, AP3B1, RBM14, MRC2, CNN2, EEF1A1, RCC1, RPS23, PCCA, MYOF, SLC25A6, RABL6, RTN4, ANKHD1, HSP90AA1, DDX5, HNRNPK, SYNRG, SDHA, RABGAP1, RAN, TRAPPC9, CNOT1, RPS7, PDXDC1, LDHA, TMSB4X, RPS16, TMEM263, UQCRC1, PABPC1, DDX60L, SNX3, RAB11FIP5, SF3B1, TUFM, MBOAT7, EIF4G1, VPS8, SHTN1, CARMIL3, MARCKS, PTPN1, ARFIP1, ESYT1, TAGLN2, CCT3, VDAC2, FXR1, PPP1R15B, RPL22, EEF2, LMO7, PCBP2, UQCRC2, SNX1, IFI16, SLC1A5, PRDX6, SLC16A3, SLC38A1, CDKAL1, HSPD1, TUBA1C, RPL10A, DICER1, RAB11A, RPS9, SYTL4, RPL27, RABEP1, SEC23IP, NUCLEOLIN, PC, RACK1, FLNA, PCNT, STBD1, SLC39A14, RAB3IL1, MAVS, SEC22B, NONO, VDAC3, PIGU, RPL17, PEG10, TBC1D14
Column: 42003_2022_3604_MOESM5_ESM.xlsx-full_proDA_TurboID-Ago2_vsRab11-name
Caption: As a comparison, stable cell lines for TurboID-Ago**2**  Supplementary Data 2

Genes (14): DDX6, TNRC6A, CNOT8, TMEM263, XRN1, LSM14B, DICER1, UPF1, AGO2, EIF4G2, UBAP2L, TNRC6B, CNOT1, ASCC3
Column: 42003_2022_3604_MOESM5_ESM.xlsx-only_detected_in_TurboID-Ago2-Gene_names
Caption: As a comparison, stable cell lines for TurboID-Ago**2**  Supplementary Data 2

Genes (8): TNRC6B, AGO2, PC, MCCC1, PCCA, RAB11FIP1, RAB11FIP5, TNRC6A
Column: 42003_2022_3604_MOESM5_ESM.xlsx-iBAQs_no_biotin_added-Gene_names
Caption: As a comparison, stable cell lines for TurboID-Ago**2**  Supplementary Data 2

Genes (49): KIFBP, HELZ, FXR1, LARP4, RUVBL2, NUDC, ZNF598, RBMS2, DICER1, YTHDF3, SUGT1, UNC45A, PATL1, UBAP2L, CNOT1, LSM14B, TNRC6A, FAM120A, GIGYF1, FUBP3, HSPA8, FXR2, EIF4ENIF1, NUFIP2, TTC4, GIGYF2, AGO2, XRN1, HNRNPA1, RTRAF, PIH1D1, ATXN2L, CSDE1, TARDBP, TTC12, YTHDF1, WDCP, SMG7, DVL3, UBAP2, LARP1, TNRC6C, PUM1, STAU2, AIP, EDC4, TNRC6B, ST13, YTHDF2
Column: 42003_2022_3604_MOESM4_ESM.xlsx-Ago2_hits_from_3_enzymes-Unnamed_2; 42003_2022_3604_MOESM4_ESM.xlsx-ultraID-Ago2_all_hits-name
Caption: As a comparison, stable cell lines for TurboID-Ago2 and TurboID-Rab**1**  Supplementary Data 1

Genes (8): TNRC6B, XRN1, AGO2, UBAP2L, CNOT1, TNRC6A, DICER1, LSM14B
Column: 42003_2022_3604_MOESM4_ESM.xlsx-Ago2_hits_from_3_enzymes-Unnamed_6
Caption: As a comparison, stable cell lines for TurboID-Ago2 and TurboID-Rab**1**  Supplementary Data 1

Genes (24): UBAP2, CSDE1, GIGYF1, PIH1D1, GIGYF2, YTHDF1, FUBP3, NUFIP2, YTHDF3, ATXN2L, TNRC6C, RBMS2, EIF4ENIF1, YTHDF2, TARDBP, STAU2, FAM120A, HELZ, PATL1, SMG7, LARP4, EDC4, LARP1, HNRNPA1
Column: 42003_2022_3604_MOESM4_ESM.xlsx-Ago2_hits_from_3_enzymes-Unnamed_8
Caption: As a comparison, stable cell lines for TurboID-Ago2 and TurboID-Rab**1**  Supplementary Data 1

Genes (33): DDX3X, PABPC1, SFPQ, LSM14A, PRRC2C, RC3H2, PRRC2B, RC3H1, SERBP1, DDX5, DCP1A, SYNCRIP, FKBP4, PRRC2A, ANKHD1, DCP1B, IGF2BP1, ANKRD17, PABPC4, MARF1, TDRD3, EDC3, PPP6R3, CEP85, EIF4E2, CNOT11, RPAP3, RPS3A, H1-2, USP10, G3BP1, DBN1, RBMS1
Column: 42003_2022_3604_MOESM4_ESM.xlsx-Ago2_hits_from_3_enzymes-Unnamed_12
Caption: As a comparison, stable cell lines for TurboID-Ago2 and TurboID-Rab**1**  Supplementary Data 1

Genes (17): PUM1, FXR2, ZNF598, UNC45A, NUDC, RTRAF, RUVBL2, DVL3, WDCP, FXR1, ST13, HSPA8, KIFBP, SUGT1, TTC12, AIP, TTC4
Column: 42003_2022_3604_MOESM4_ESM.xlsx-Ago2_hits_from_3_enzymes-Unnamed_14
Caption: As a comparison, stable cell lines for TurboID-Ago2 and TurboID-Rab**1**  Supplementary Data 1

Genes (7): CCT8, TMEM263, FLNA, ASCC3, EIF4G2, CNOT8, FASN
Column: 42003_2022_3604_MOESM4_ESM.xlsx-Ago2_hits_from_3_enzymes-Unnamed_16
Caption: As a comparison, stable cell lines for TurboID-Ago2 and TurboID-Rab**1**  Supplementary Data 1

Genes (67): NUFIP2, LSM14B, YTHDF3, TNRC6B, DDX3X, MARF1, CNOT11, TNRC6A, DBN1, GIGYF2, FUBP3, H1-2, YTHDF2, YTHDF1, EIF4ENIF1, EIF4E2, DDX5, FAM120A, ANKRD17, PABPC1, SERBP1, EDC3, RPAP3, CNOT1, ANKHD1, XRN1, PRRC2C, PIH1D1, UBAP2L, IGF2BP1, PATL1, SFPQ, SMG7, DCP1B, EDC4, RPS3A, SYNCRIP, USP10, LARP4, RBMS1, PPP6R3, DDX6, CEP85, UPF1, LARP1, STAU2, AGO2, RC3H1, PRRC2B, TARDBP, DCP1A, LSM14A, DICER1, UBAP2, RBMS2, HELZ, RC3H2, TNRC6C, TDRD3, G3BP1, HNRNPA1, PRRC2A, CSDE1, FKBP4, ATXN2L, PABPC4, GIGYF1
Column: 42003_2022_3604_MOESM4_ESM.xlsx-BioID-Ago2_all_hits-name
Caption: As a comparison, stable cell lines for TurboID-Ago2 and TurboID-Rab**1**  Supplementary Data 1

Genes (908): RAB1B, YLPM1, SFPQ, TIAL1, NAP1L1, MXRA7, NOTCH1, RPS20, FLOT1, PDE3B, NSUN2, NES, RHEB, RPS6, ANXA6, KRT18, TOX4, STX8, H1-5, MARCKSL1, FXR2, GORASP2, CLCC1, SLC12A4, NPM1, PRDX1, ROBO2, PSMC2, RPL6, LRRC57, BAIAP2, BAG3, ADAR, CRKL, YIF1A, IQGAP2, MYPN, TCP1, LMBRD2, ARFIP2, PCNP, SCAMP3, CTPS1, NECTIN2, NFKBIE, RABL3, ZUP1, NSF, KRT75, STX7, RPL11, ATAD3A, ATAD3B, COPB1, UBE3C, GTF3C5, RANBP2, RHOBTB3, HM13, LIMA1, PPP1R37, PDZD8, CIB1, EHBP1L1, SMAP1, PODXL2, SNX1, IGF2BP3, SNX3, UBAP2, ANKRD27, ACSL3, CCT4, GEMIN5, BSDC1, SNAP23, CELF1, FDPS, RPL21, ARMC10, TBC1D2B, SLC33A1, AIP, PUM2, SNX2, STX10, WARS1, GRIPAP1, EGFR, GAPVD1, USP32, KRT16, EXD2, BASP1, SLC6A9, SLC12A7, RAB11FIP2, GOSR1, ANKS1A, EEF1D, WIPI2, RPS3, CPS1, VRK2, SRC, PCCA, SCYL2, CCDC47, APBB2, NUMB, TOR4A, ZDHHC5, TMEM263, EIF3G, HDLBP, ARFGEF1, TPCN1, APP, TIPRL, GTF3C3, PPFIBP1, HELZ, DIAPH3, NUP153, ZC3HAV1, KIDINS220, TLN1, NUMBL, RPS28, UBFD1, PRMT7, PI4KB, EFHD2, MIGA1, SEC16A, MARCKS, MYO1B, TWF1, CALD1, ELAVL1, DLGAP3, PTGES3, CCT6A, FGFRL1, SNAP47, CHMP5, TEX264, CHMP6, NBR1, PTPN12, OSBP, STRN4, SLC25A6, CNOT12, NPLOC4, ABCD3, PBXIP1, VPS13A, FLNC, STK10, RAPH1, RUVBL2, VAPA, PHB2, CPD, SCRIB, EIF3F, PTPN1, TNRC6A, PSEN1, PCF11, MRPS28, ITGA5, CHMP4B, TBC1D22B, TXNDC9, IFIT5, SLCO3A1, PEX19, RARS1, DAG1, ACACB, EWSR1, LPP, RANBP1, DCBLD1, TAF6, ARFIP1, SNX6, MEGF9, LMO7, SYNPO, PDE1A, LRP4, TRIR, ATP1A1, TOM1L1, NCKIPSD, ACBD3, CIAPIN1, SLTM, PFN1, KIAA0319L, EEF1A2, SYAP1, SLC38A2, HSP90AB1, MYO1E, CAV1, SF3B1, CYB5R3, TMSB4X, EXOC5, PLLP, IL27RA, ANKRD17, STBD1, MICALL1, CLCN7, KTN1, UNC13D, DCTN6, MRE11, FLRT2, RTN3, PTPN11, SSX2IP, CNOT4, EIF5, SRP54, EHBP1, TMPO, ERBIN, PEX14, GOPC, TRIM28, DDX56, NPM3, VPS51, NDC1, PDAP1, PRRC2B, VMA12, MARVELD2, GIPC1, RETREG1, KEAP1, SLC3A2, RPLP0, TAP1, NUFIP2, PPME1, VCPIP1, RPS3A, AHNAK, SLC22A4, EDF1, SLITRK5, WDCP, SLC12A2, PLEKHA5, MICAL3, RPL35, MUC13, PXN, KRT10, CUL4A, EEF2, HLA-A, RTCB, IFNGR1, PATL1, EEF1G, MTFR1, ITPRID2, SLC29A1, PSMD14, MKLN1, MARF1, STX6, MCM4, LUZP1, ATXN2, PDLIM7, LLGL1, SLC25A3, PABPC1, SEC24B, ANKRD31, NHERF1, VTI1B, BCL2L2, MAVS, ATP7A, SLC30A6, CDKAL1, HNRNPA0, GART, RPS7, UPF1, PEAK1, STOM, RAN, PLEKHO2, CDCA3, STX18, WDR41, SLC1A5, BUB1B, SLC7A1, HCFC1, LYPLA2, CYSRT1, CKAP5, FLNA, SLC39A14, XIAP, CSTF2, CEP85, MAP4K2, ARL6IP5, PRKAR2A, COMMD8, AHCTF1, EIF5A, SPEG, LARP4B, LRP8, RPS6KC1, RPS23, PCM1, NUCLEOLIN, IPO7, RANGAP1, SMPD4, OR9I1, LARP1, ROBO1, STEAP3, RPL15, AKAP1, LIMCH1, SPAG9, EXOC4, PCNX1, ITGB1, SLC20A2, OCIAD1, NASP, PPA2, KRT17, PRKDC, TOR1AIP1, RPAP3, DST, SLCO4A1, FKBP4, VAT1, DCP1B, STXBP5, ENO1, BCL2L13, KRT9, NSDHL, PDCD5, JPT1, TM7SF3, RTN4, ITGB6, TBC1D22A, QTRT1, VDAC1, ZBTB33, WWOX, CCDC6, RIF1, LRBA, PPID, RPL22, HEATR1, CNOT1, ASCC3, TRIO, BRD9, SPDL1, CAPZA2, ANXA1, PRIM2, TRIM7, NBEAL2, PREB, TPR, PRR11, USE1, SLC4A7, SLC39A10, ZDHHC20, ANO6, RELL1, PDXDC1, AP4E1, BLTP3A, ATG2B, TTK, WDR7, SCAMP1, ITGB5, AP3D1, WASHC5, XRN1, CNNM4, OR4C3, IST1, CDV3, LSG1, ANKLE2, SPCS2, CDC42EP1, GPRIN1, SCFD1, SLC7A2, DUT, MTDH, ALG13, ZC3H15, SLC35F2, PRUNE1, ATXN2L, RAP2C, RPS11, MCF2, BET1, LTV1, TANGO6, HSPD1, MAP4, TNRC6C, EDC3, PDCD2L, SF1, AP3B1, SMAP2, RTRAF, ECE1, MTMR6, RPL14, CSTPP1, NHERF2, TBC1D5, HEATR5A, DCUN1D4, ABCF2, UBAP2L, DICER1, DENND4A, TMEM115, FAM177A1, AAK1, SNRPD3, BET1L, UBE2M, IGF2R, TUBA4A, TUBB2A, DNAJB1, FHIP1A, PAICS, YTHDF1, ESYT2, LRPPRC, DUSP3, NUP98, TALDO1, TPD52, CDCA2, SEC24A, RALGAPA1, RPL8, TPD52L2, INPP5F, PRRC2C, MPP7, MBOAT7, THOC2, EPB41, DVL3, KIF13B, ATP2B1, TMEM209, FUBP1, NUP155, NUDCD2, DDX46, RPL13, PACSIN2, SUGT1, CLSPN, STT3B, PIGU, VPS8, FANCD2, TRIM17, SLC38A1, APPL2, CPSF6, TRIM25, FAM135A, SLC35A2, SLC19A1, SNX9, NUP93, NOTCH2, GDI2, KIRREL1, ADCY9, IL3RA, RC3H1, SPG21, ABCC5, ZFYVE16, CDK6, VAMP3, BAIAP2L1, PLA2G4F, SNRPA1, VDAC3, PYM1, NUDT5, TDRD3, JUP, RABGAP1, TRPM7, VASN, ATP2A2, SPECC1, CD99, ARHGEF10, LMNA, TAGLN2, HEG1, PCBP1, TXLNG, CAVIN1, TAOK2, TTC12, EVPL, RPS18, SLC30A1, RHOU, ITGA6, ACACA, RAB3IL1, HEATR5B, IGBP1, MPZL1, MKI67, LDHB, FKBP5, EVI5, RCC2, CD44, CCDC43, KRT2, EDC4, MON2, TNFRSF10A, VANGL1, SERPINH1, CLIC1, SEMA4B, RPS9, UBTF, RPL13A, NDUFAF2, G3BP2, CBARP, PRRC2A, SLC38A5, WASF2, HLA-C, CCT7, U2AF2, LYZ, MRC2, FASN, ADD3, PTPN2, SFT2D2, EPHA2, GSK3B, COPA, DHX29, RUVBL1, TBC1D8, GTF3C4, PGRMC1, RAB34, AHNAK2, CFDP1, STK38, C1orf198, SH3BP5L, DENND4C, UNC45A, CNOT2, SENP2, SLK, EIF4B, GTF2A1, PAK2, CYP51A1, CEMIP2, DSG2, TUFM, MAML1, PLEKHN1, SLC39A6, RBMS1, ATP2C1, LAMTOR1, ADAM9, MET, DNAJC7, LMAN1, ZBTB7A, DENND5A, VPS13B, ARNT, TMSB10, SH3GL1, IL1RAP, CCT3, TXN, STAT3, STRAP, CNOT11, RBBP4, MARK3, VPS33B, FXR1, LEMD3, ABCF3, HAUS4, FAF2, PHACTR4, KRT7, PLCB4, CISD2, RPS13, VPS45, USP15, NR3C1, SH3BP5, FAM120A, PALM, CCT6B, TFRC, KRT1, PTPRJ, ZDHHC8, ARF4, EPS15L1, DNM1L, GPBP1L1, CXADR, SMCR8, PHKA1, RAB7A, USP10, STX12, COG3, USP33, MACF1, RIMKLB, KRT8, LSM14B, SFT2D1, ZYX, NONO, RPL19, HSPH1, LIFR, DDX6, UBIAD1, ZMPSTE24, PUF60, FLVCR1, SDCBP, SEMA4C, SLC16A3, IGF2BP2, ATG3, CRK, CNN2, CEBPZ, TNRC6B, TUBB3, SPIRE2, PKN2, ARFGEF2, IGFL1, TEX28, RPL27, RPL31, SHC1, CUEDC2, MCM7, GBF1, LRP5, RPL29, H3-7, UBXN4, CLINT1, YKT6, PC, CAD, RAB27B, PGRMC2, EIF4ENIF1, SLC16A1, AKAP10, EPHB4, GGA3, SMG7, POLR2B, COPG2, YTHDF2, ARFGAP3, RALGAPB, PCBP2, RPL18, FAM135B, YIPF5, RAB23, AHSA1, SLC35E1, MB21D2, SCYL1, TBC1D12, DVL2, OSBPL11, CDC42EP2, COPZ1, HMOX2, SLC9A1, HELLS, PTBP1, IGF2BP1, SNW1, CHML, SLC25A5, CAPRIN1, LRRC59, RABL6, IL6ST, ZC3H7A, CPLX1, CDK5RAP3, G6PD, DAB2, SLC1A3, HLA-B, S100A6, CD2AP, PUM1, LARP4, EPB41L1, NHS, YTHDC2, TFCP2, MRTFB, RPS14, TTC4, SWAP70, RPS8, SRPRA, AP1B1, CDC42EP4, HNRNPL, USP14, ARL13B, ZDBF2, RHOT2, LNPEP, NCAM2, INF2, RBMS2, TRAPPC9, KANK2, ARHGAP1, LSM12, MOB3B, OSBPL10, EIF2A, PODXL, NARF, PTPN23, CEP170, ZNF598, RAI14, SND1, NCK1, LASP1, VAPB, CORO1C, RBBP7, DBNL, CACYBP, OSBPL9, DEPDC1B, RAVER1, CHMP2B, PFN2, DDRGK1, CELSR3, TBC1D14, WDR75, NF2, LBR, CDC42BPB, SRP68, FAM91A1, FTSJ3, EIF2S3, MCAM, LSM14A, APOD, ATP9A, CCT8, OCRL, RACK1, KNL1, RELCH, TTC1, PFAS, KRT5, GPRC5A, GOLGA5, PLEKHA2, SPART, PCMT1, MYOF, SNAP29, TOMM20, PANX1, CSRP2, EPB41L2, NAP1L4, JMJD1C, VTA1, OBI1, DLG1, ATP13A3, EIF5B, EIF3M, SCARB1, KRT6B, PABPC4, ELFN2, RPL4, TMCO1, PLIN3, KIFBP, STAT1, DHX9, SNF8, MAP7, RANBP3, CANX, CANT1, UBE2J1, RABEP1, SNX7, LMTK2, PEX7, PSMD4, FAU, GIGYF1, GOLGB1, CKAP4, SEC23IP, SCYL3, KIAA1549, TMEM109, ARFGAP1, NECTIN3, EFR3A, CAPZB, CHPT1, DCAF7, DBN1, RAB11FIP1, MAP7D3, ELP4, CSTF2T, EMD, FLRT3, CHORDC1, TMEM87A, PPP6R1, MYH9, PDCL, NAPA, TOR1AIP2, FMR1, SYNCRIP, RAB1A, CAND1
Column: 42003_2022_3604_MOESM4_ESM.xlsx-BioID_ultraID-Ago2_full_dataset-Gene_names
Caption: As a comparison, stable cell lines for TurboID-Ago2 and TurboID-Rab**1**  Supplementary Data 1

Genes (1094): MTFR1, TMCO1, HPS4, DENND4A, PPP6R3, ALG13, NONO, PDCD2L, H3-7, ATP2B1, PDE1A, SNRPA1, CHPT1, H4C8, CD99, WLS, TMSB4X, RAB11FIP1, BUB1B, NSDHL, SLC35A2, KEAP1, ANXA6, PDCL, SF1, MAGED2, RBBP4, PYM1, VAT1, DEPDC1B, RIMKLB, BASP1, ANKS1A, YIF1A, TUBB4B, BLTP3B, FAM135B, MRE11, ARFGEF2, RAB1B, SLC6A9, SNX9, RPL10, FASN, LRRC59, SDCBP, CHML, MET, NUFIP2, ABCF2, LBR, RANBP2, RPL11, SRP68, NSMCE2, PRRC2C, TOM1L1, NFKBIE, CEBPZ, EHBP1L1, RAB29, VPS33B, TRPM7, GOSR1, PGK1, ANO10, VANGL1, VPS45, DVL3, ATXN2L, INPP5F, VMA12, INF2, CUEDC2, CEMIP2, ESYT1, AP3D1, RC3H2, ZDHHC8, H1-2, LMBRD2, CD2AP, EHD1, SLCO4A1, RPL8, EFR3A, PTPN12, UBAP2, EIF4A1, RPS8, TRIM28, TOR1AIP2, EIF3M, LYZ, STX8, ABCC5, RPS20, STXBP5, FAF2, PLA2G4F, NUP214, HEATR5B, PRDX1, DDX3X, SLC22A4, HNRNPU, EXOC6, SLC39A14, NES, APP, VPS13A, PLIN3, NCK1, RPS7, KIF13B, SLC25A5, RPS4X, TBC1D22B, UBE2M, APBB2, NBR1, PDCD5, SPART, SPCS2, NPM3, ARFGAP3, ANKHD1, STIP1, CCT3, GOPC, TFCP2, SFT2D2, VAMP3, HSPA1A, EIF4G1, CSRP2, PAICS, PDE3B, BCL2L13, UBB, TIAL1, ABCF3, LMTK2, MPZL1, GSK3B, MARF1, ITGB5, ACTB, THOC2, MARCKSL1, SPECC1, PLEKHA2, TPD52L2, RELCH, STK10, CDCA2, PTPN2, SPAG9, AKAP10, SH3GL1, EIF4ENIF1, SLC12A4, EDC3, XIAP, PREB, COG3, IFNGR1, PCBP2, TANGO6, EPB41, NUP155, ITGA6, ANTXR1, VPS53, GGA3, CEP170, EEF1D, IPO7, MRC2, LDHB, STX10, TUBA4A, RPS2, CBARP, PUM1, MYPN, PDAP1, AFTPH, RAB34, ATG3, DCP1B, CLIC1, TAF6, TPD52, SLC30A1, RPL4, TTK, TMPO, PI4KB, SEMA4C, VCPIP1, GPBP1L1, PTBP1, PRRC2A, CNOT4, PEAK1, SLC12A7, NUDCD2, SMG7, KIF5B, TBC1D12, DAB2, MON2, SEC16A, MYO1E, PC, EIF5, RUVBL1, JMJD1C, EIF4B, RHEB, PRUNE1, SEC24A, WASHC5, DNM1L, RPS14, NAPA, DDX56, ARFGEF1, NAP1L1, OSBPL9, CDKAL1, WDR44, WARS1, NUP93, PHB2, HSPA8, WIPI2, NASP, GGA2, KIFBP, SPIRE2, EXOC3, NUDT5, EWSR1, CDC42EP2, ECE1, PPP1R37, CDK6, TPR, CAD, RARS1, YLPM1, DHX29, STRAP, ATP5F1A, DBN1, TMEM115, SNAP23, ARHGDIA, PCBP1, COPB1, MTDH, PANX1, TMEM109, NCAM2, STX12, AP3B1, UBE2J1, XRN1, EPB41L1, MPP7, CHMP4B, CNOT12, IGF2BP1, HSPA6, DVL2, LEMD3, TOR1AIP1, ZBTB33, STK38, CIAPIN1, KRT18, FANCD2, RPL15, CHMP5, HSPH1, FLOT1, SEC31A, LTV1, AVL9, RPL31, BET1, TNFRSF10A, FAM135A, SND1, LIMA1, NUMB, KIRREL1, HEG1, NECTIN3, APPL2, ROBO1, RELL1, PRKDC, LNPEP, EPS15L1, CAPZB, OSBPL8, SCAMP1, VDAC1, VAPB, RAB7A, NCKIPSD, BOLA2B, ARF5, AHNAK2, VCL, PPID, MKI67, AGO3, IQGAP2, TUBB2A, HCFC1, FXR1, CYSRT1, DDX5, SF3B2, MBOAT7, SRSF3, TLN1, RPL27, MAML1, TFRC, AP4E1, ARFGAP1, HSP90AB1, ITGB6, AIP, DNAJB1, LMO7, RAB27B, TTC12, PSMC5, MUC13, EMD, HSPD1, MYOF, EPHA2, TRIO, CLINT1, KRT1, TWF1, GRIPAP1, ACO1, NBEA, TXNDC9, SFT2D1, SF3B1, PSMD4, PFN2, RALGAPA1, STEAP3, TDRD3, SNW1, EXOC4, SCFD1, TNRC6C, RETREG1, VAMP7, ATAD3B, CSDE1, LRRC57, GIPC1, VTI1B, ELFN2, TTC4, TARDBP, TRIR, TNRC6B, SLC39A10, CCT8, STX5, NACA, RBMS1, BET1L, DAG1, PLEKHO2, VPS51, USP14, RPL3, KDM3B, ANXA1, IL6ST, RACK1, PSMC2, KIAA1549, SCARB1, STX6, RPS18, SH3BP5L, HTT, TOR4A, YBX1, DST, FERMT2, SCYL1, PDZD8, CPD, SLC16A1, EEF2, MFF, GNAO1, CEP85, MARCKS, UNC45A, RPAP3, STX7, FTSJ3, SLC38A5, ZC3H7A, SLC35E1, PPA2, SNX2, CCT4, YTHDC2, LARP1, LPP, SCAMP3, PPFIBP1, RANBP1, SNAP29, FUS, VASN, PABPC4, SERBP1, MOB3B, SUGT1, SEMA4B, SYNCRIP, SLCO3A1, FKBP5, HELZ, YTHDF1, SMAP2, ZC3H15, COPG2, YES1, RAB32, TACC1, UBAP2L, VRK2, SLITRK5, MRTFB, HLA-B, TMOD3, RAB3IL1, RAN, PARP12, ECD, HSPA5, ATP7A, SPEG, CISD1, LIFR, TMX1, RIF1, EIF2AK3, R3HDM1, SNX1, RTN3, CAND1, SLC7A2, USP15, SNF8, PRMT7, FMR1, SNX3, SLC1A3, WWOX, CDK5RAP3, SNRPD3, TUBB, RPS27, MKLN1, AAK1, TBC1D14, QTRT1, RPL17, STAT1, SIK2, RABL3, ANKRD27, SNX7, HNRNPA0, CYP51A1, RTRAF, WDR7, TASOR, NF2, HAUS4, CNNM4, LIMCH1, DCTN6, RPL6, EPB41L2, OCIAD1, FUBP1, ZUP1, ACTA1, LRP4, VDAC3, CNN2, PTPN1, KANK2, MARK3, TM7SF3, SAP30BP, GPAM, RPL19, RPS9, HSP90AA1, RAP2C, STEEP1, PALM2AKAP2, CLCN7, ACLY, SLC1A5, HEATR1, ST13, DCUN1D4, TUFM, RHOBTB3, RPS3, SLC25A6, CHORDC1, RPL35, CDV3, ACBD3, SLC20A2, NBEAL2, TXN, SLC38A1, ARCN1, RABL6, CKAP4, FLRT2, OBI1, NUP98, CPEB4, PALD1, FKBP4, EIF4G2, LASP1, VPS13B, IFIT5, G6PD, UNC13D, CUL4A, HM13, MB21D2, ZMPSTE24, USE1, ANXA5, STAU2, TMSB10, PPP6R1, IST1, CORO1C, ELAVL1, RANGAP1, LRPPRC, PTPN11, STBD1, GTF3C3, GART, CSTPP1, ANO6, LSM12, PRR11, MYO1B, LRP5, PDLIM1, DICER1, MARVELD2, FAAP100, ATP13A3, TJP1, PBXIP1, ASCC3, FHIP1A, RPL21, EXOC5, PCCA, CAPRIN1, CDCA3, STAT3, EIF3G, CSTF2T, PCF11, SNAP47, GEMIN5, TMEM263, ATP9A, AGO2, LMNA, RPL13A, ELP4, DNAJC7, RPL13, ARHGAP1, SLC38A2, SLC6A8, TBC1D8, RAVER1, ZDHHC20, GDI2, TBC1D5, GPRIN1, EIF4E2, ESYT2, PCMT1, FLVCR1, PTPRO, USP32, ZDBF2, HNRNPF, EFHD2, PLEKHN1, CCZ1, GLUD1, NAP1L4, LYPLA2, NHS, PML, NOTCH2, RAB11FIP5, PTPN23, TRAPPC9, ABCD3, RAB11A, DIAPH3, MTMR6, VIPAS39, GIGYF1, SRP54, SWAP70, WDR75, CNOT1, CXADR, MRPS28, LSM14B, PCM1, RPS16, TRAPPC8, U2AF2, COMMD8, PCNP, PACSIN2, CORO1B, DUT, RBMX, NIBAN2, NUCLEOLIN, CCDC43, ARFIP2, KIAA0319L, NDC1, TRIP6, TMEM214, C1orf198, YWHAZ, POLR2B, COPA, PDLIM5, CCDC47, GBF1, PIGU, SRPRA, TMEM87A, RAB6A, SMPD4, AP1B1, MEGF9, TEX264, DSTN, FAM177A1, LAMTOR1, UPF1, CCT5, DCP1A, BAG3, PTMA, TNPO1, PDXDC1, CISD2, ITPRID2, PXN, RAB1A, MXRA7, EVPL, UBFD1, TEX28, CALD1, ATP2A2, PATL1, KRT6B, PSME3, RPL7A, SLC7A5, FAM120A, KNL1, EXD2, DSG2, ATP2C1, HLA-A, DDX46, PKM, NPM1, SLC35F2, RBMS2, ACSL3, SLC12A2, PODXL, GTF2A1, HDLBP, RPS11, SLC4A7, RTN4, STOM, RAB11FIP2, RPS6KC1, DENND5B, TALDO1, HSPB1, CALM2, STT3B, TPX2, TXNL1, CPNE8, AKAP12, ANXA2, ARMC10, IGFL1, CD44, NUMBL, RPS23, LDHA, ACACB, MAP4K2, GCN1, HSPA9, WASF2, KLC1, ANKRD17, LRP8, FLNA, EGFR, SLC3A2, CLCC1, RAPGEF6, CFL1, TUBA1C, AHCTF1, UBXN4, PEX19, DENND5A, BSDC1, ARFIP1, PAPOLA, SHC1, TAOK2, RPS6, TNRC6A, HSPE1, SLC7A1, SYAP1, RUVBL2, DCBLD1, EHBP1, PUM2, PSEN1, UBIAD1, SMCR8, EEF1A1, PEX14, S100A11, DHX9, CRK, FGFRL1, EIF4H, RPS13, CAVIN1, WDCP, CANT1, BNIP2, STRN4, ADD3, SERPINH1, MBNL2, TCP1, RCC2, VAMP2, LSM14A, HNRNPM, DUSP3, PLCB4, TBC1D2B, CNOT3, NOTCH1, EDC4, VTA1, RPL14, HNRNPK, RPL22, CYB5R3, GAPDH, TAP1, SLC30A6, AKAP1, MAP4, IGF2R, SPG21, FSTL5, ZNF598, HNRNPDL, TAP2, EIF3F, GTF3C4, SLC33A1, EZR, GPRC5A, PRIM2, FXR2, FLNC, YIPF5, AHSA1, NPLOC4, SLC39A6, OSBP, PCCB, IL27RA, FAM91A1, TAGLN2, STMN1, SLTM, H1-5, RGPD3, GPAT3, TOMM20, ACACA, SLK, TRIM17, ARL6IP5, JUP, EEF1A2, IGF2BP2, ARHGEF10, TBC1D22A, SH3BP5, ADAM9, BAIAP2, PTGES3, RPS26, ATP5F1B, ZBTB7A, CCT6A, ZC3HAV1, CHMP2B, FBLL1, RHOT2, LARP4B, MCCC1, NARF, NSF, ARNT, RC3H1, SNAP91, ARPIN-AP3S2, JPT1, LRBA, YTHDF3, ATXN2, ADCY9, ZFYVE16, CCT7, RALGAPB, ATG2B, CTTN, PGRMC1, RPLP0, ARL13B, CRKL, JPH1, CTPS1, RABGAP1L, RAI14, OCRL, RBBP7, PDLIM7, DDRGK1, RBM27, SYNPO, NECTIN2, SLC9A1, USP33, HNRNPD, COPZ1, GIGYF2, GORAB, CNOT2, VPS8, PALM, USP10, CCDC6, CPLX1, PTPRJ, BRD9, SCRIB, KTN1, G3BP2, RABEP1, PRKAR2A, VPS4A, SENP2, FDPS, CANX, PKN2, IL3RA, PFN1, HNRNPL, SEC24B, HLA-C, PCNX1, MAVS, CAV1, GTF3C5, SCYL2, CPS1, RAP1A, YTHDF2, DBNL, RTCB, CHMP6, CDC42EP1, CLSPN, HNRNPA2B1, TUBB3, WDR41, PLLP, STX18, NHERF2, SLC29A1, CSTF2, HEATR5A, YKT6, EIF5A, EIF2S3, SLC25A3, AHNAK, ATAD3A, CPSF6, NR3C1, TRIM41, PAK2, CNOT11, GAPVD1, PPIA, MEX3A, HMOX2, TSC1, SNX6, LMAN1, H3-3B, RANBP3, CKAP5, PUF60, TRIM25, IQCJ-SCHIP1, PHACTR4, MCM4, VAPA, IL1RAP, AGFG1, OSBPL11, OR9I1, LARP4, PODXL2, ITGA5, SFPQ, PFAS, MAP7D3, APOD, DENND4C, ITGB1, RABGAP1, UBTF, TOX4, BCL2L2, BAIAP2L1, CFDP1, RPL23A, UBE3C, PLEKHA5, SQSTM1, IGF2BP3, EVI5, H2AC12, NSUN2, CAPZA2, PSMD14, IGBP1, G3BP1, EIF2A, PRDX2, SRC, USO1, RAB23, PPME1, CIB1, SPDL1, DDX6, RPL29, EDF1, RPL27A, PGRMC2, TXLNG, HNRNPA1, TRIM7, RPS3A, TTC1, SLC16A3, LSG1, TMEM209, FAM76A, EIF5B, RPL18, ADGRL2, ERBIN, TEX2, MICALL1, CCT2, RAPH1, ENO1, PRRC2B, ARF1, MACF1, MIGA1, ADAR, TPCN1, SMAP1, LUZP1, CACYBP, HNRNPR, FLRT3, LLGL1, MYH9, RPL24, SYNRG, DCAF7, NHERF1, AUP1, NUP153, EEF1G, NUDC, PABPC1, FAU, DLG1, GOLGA5, OSBPL10, GORASP2, GOLGB1, RPS28, SSX2IP, RHOU, TIPRL, ZDHHC5, CCT6B, ATP1A1, CDC42BPB, KIDINS220, MICAL3, NDUFAF2, MCAM, SLC19A1, SCYL3, ANKLE2, ZYX, CDC42EP4, MCM7, MARK2, EPHB4, SEC23IP, CELF1
Column: 42003_2022_3604_MOESM4_ESM.xlsx-full_proDA_BioID-Ago2_vs_Rab11-name; 42003_2022_3604_MOESM4_ESM.xlsx-full_proDA_ultraID-Ago2_vsRab11-name
Caption: As a comparison, stable cell lines for TurboID-Ago2 and TurboID-Rab**1**  Supplementary Data 1

Genes (35): EIF4ENIF1, LSM14A, PRRC2B, G3BP1, RC3H1, STAU2, PRRC2C, RBMS1, GIGYF1, AGO2, IGF2BP1, EDC3, SFPQ, GIGYF2, ANKHD1, RPS3A, PIH1D1, DDX6, NUFIP2, FUBP3, RC3H2, CNOT11, PATL1, DICER1, TNRC6C, PRRC2A, RBMS2, EDC4, EIF4E2, ATXN2L, DCP1A, SMG7, FKBP4, CNOT1, HELZ
Column: 42003_2022_3604_MOESM4_ESM.xlsx-only_detected_in_BioID-Ago2-Gene_names
Caption: As a comparison, stable cell lines for TurboID-Ago2 and TurboID-Rab**1**  Supplementary Data 1

Genes (23): PATL1, RBMS2, FUBP3, GIGYF1, HELZ, CNOT1, EDC4, STAU2, DICER1, ZNF598, UNC45A, PUM1, ATXN2L, TNRC6C, FAM120A, AGO2, EIF4ENIF1, KIFBP, TTC12, SMG7, WDCP, AIP, RUVBL2
Column: 42003_2022_3604_MOESM4_ESM.xlsx-only_detected_in_ultraID-Ago2-Gene_names
Caption: As a comparison, stable cell lines for TurboID-Ago2 and TurboID-Rab**1**  Supplementary Data 1

Paper: PMC9253107
